Source: Rummagene, which extracts columns of genes from supplementary tables. Genes are given as human symbols even where the study used another organism, and not in the table's order.

Genes (292): NUDC, AFM, ADH1B, CYP4A22, PTTG1, MARCO, FXYD1, CSAD, RETREG1, CDKN3, FCN2, ETFDH, SULT2A1, VNN1, UGT2B7, SF3B4, C1RL, FADS1, GBA3, GPC3, CDK4, PBK, FOS, IGFALS, CFHR4, SHBG, HPGD, CETP, NNMT, CNDP1, DPYS, IYD, CRHBP, PHGDH, FOSB, IGFBP1, ILF2, NAT2, PLG, C8B, SLC10A1, ADH6, CYP2J2, EGR1, PROZ, TOP2A, CIDEB, CYP1A2, CYP3A4, SPP2, CYP3A43, GADD45G, AMDHD1, COLEC10, ST3GAL6, SDS, WDR72, HSD17B6, CCNB2, GABARAPL1, AZGP1, CXCL12, CXCL2, FBP1, SRXN1, RIDA, GNE, CCNB1, PTH1R, PDK4, SQSTM1, SLC27A2, BHMT, TDO2, ARG1, BBOX1, PCK1, ANXA10, AKR7A3, CYP4F2, KIF20A, GNAO1, ACAA2, ALDH8A1, CYP8B1, CYP2B6, SRPX, S100A10, GRHPR, AQP9, ALPL, MFAP4, G6PC1, GHR, MT1E, ANGPTL6, ADH4, CFI, LY6E, CDC20, CPS1, PLAAT3, GLS2, EPHX2, GPT2, FTCD, TAT, THY1, CAT, ACSL1, PZP, CTH, DCN, GPT, CLEC1B, NUSAP1, DMGDH, HSP90AB1, KBTBD11, LAMC1, PRC1, IDO2, ACOT12, DBH, CYP2A6, TKT, MUC13, BCHE, RDH5, MBL2, DNASE1L3, SPINK1, PTEN, GADD45B, AADAT, TKFC, CA2, LIPC, CYP4F12, IGFBP3, DHRS1, CYP2E1, THRSP, SERPINA4, SOCS2, ACADS, SLC27A5, PNPLA7, NDRG2, SLC17A2, MT1H, COL1A1, IGF1, UGT2B10, AKR1D1, SLC7A2, ACMSD, DPT, HRG, CYP39A1, HSD17B13, RANBP3L, GSTA2, MTTP, CHST4, LIFR, ALDH6A1, DCXR, LPA, LAPTM4B, HBB, APOC4, PPARGC1A, SPP1, OIT3, HPD, CAP2, ABCA8, HAO1, RTN3, AURKA, SLC39A5, MASP2, GCGR, ANLN, AOX1, SLC38A4, A2M, ADGRG7, FMO3, AGXT, CXCL14, EVC2, LCAT, RDH16, PGLYRP2, ADH1C, ACSM3, ASPM, SLC46A3, SLCO1B3, ACSM5, ECT2, LYVE1, AGXT2, MAT1A, MT1A, CYP2C18, MCM6, GYS2, FCN3, CCN1, MEP1A, SLC13A5, HAO2, HAMP, ACACB, CLEC4G, HSD17B2, AFP, HGFAC, OGDHL, ECM1, UBD, PON3, PRELID3A, OAT, ANG, TUBA1C, PON1, SRD5A2, SACK1D, ALDOB, GNMT, RCL1, SLC22A10, AKR1C3, PLAC8, MTHFD1, ADH1A, S100P, CD5L, TFRC, ALDH2, MAGEA6, RND3, CFHR3, CLRN3, CYP2C9, ESR1, LECT2, SLC22A1, CA5A, COL4A1, APOA5, CYP4V2, TUBA1B, CYP2C8, MSRA, PRODH2, FNDC5, VIPR1, MT1M, SLC19A3, STAB2, KMO, ACAA1, FETUB, KLKB1, HMGCL, PEA15, HPX, C8A, GLYATL1, GLYAT, INMT, NCAPG, ENO3, MT1G, SQLE, ATOH8, RRAGD, APOF, ATF5, CLTRN, MT1X, HSD11B1, ACSL4, HSPB1, CLEC4M, LCN2, TCIM
Column: mmc1.docx-1-Gene
Caption: Multimedia component 1

Genes (7): CCNB1, PTEN, AOX1, SACK1D, CDC20, AKR1C3, SOCS2
Column: mmc1.docx-2-Gene_symbol
Caption: Multimedia component 1

Genes (5): FOXN1, GBF1, CYP2C9, PTEN, UTP23
Column: mmc1.docx-3-C18orf32
Caption: Multimedia component 1

Genes (6): AFP, TGM7, ANLN, SOCS2, CCN4, KCTD9
Column: mmc1.docx-3-AOX1
Caption: Multimedia component 1

Genes (5): LAMC1, TRPA1, RBM46, WDR72, ZHX1
Column: mmc1.docx-3-KMO
Caption: Multimedia component 1

Genes (6): CCDC15, CCNB1, ACSL1, RPS4X, SCN5A, SACK1D
Column: mmc1.docx-3-TMEM27
Caption: Multimedia component 1

Genes (6): ARHGAP30, SACK1D, ANG, S100A10, GATAD2A, NALCN
Column: mmc1.docx-3-GHR
Caption: Multimedia component 1

Genes (5): CCNB1, COL1A1, PBX4, MTHFSD, AKR1C3
Column: mmc1.docx-3-AKR1C3
Caption: Multimedia component 1

Genes (5): MUC13, PSMB1, SLC17A8, CDC20, APOC4
Column: mmc1.docx-3-EVC2
Caption: Multimedia component 1

Genes (5): DLGAP4, AFP, AOX1, LRIG2, CDC20
Column: mmc1.docx-3-LYVE1
Caption: Multimedia component 1

Genes (61): ANG, ACOT12, ANXA10, ACTG2, AFM, ADH6, ADH4, PON3, PTH1R, PRODH2, ALDH6A1, AKR1C3, PLAC8, ACMSD, APOF, AKR7A3, ALDOB, PRC1, PROZ, AKR1D1, MBL2, ACSL4, MAT1A, ADH1C, AGXT, ACSM5, PTEN, MFAP4, NNMT, ACAA1, ALDH2, AGXT2, ANGPTL6, APOA5, ALDH8A1, NDRG2, AADAT, MT1G, AOX1, ADH1B, WDR72, AQP9, A2M, MTHFD1, MSRA, NAT2, ABCA8, APOC4, ACSL1, MTTP, MUC13, ARG1, TUBA1C, ACSM3, ACADS, ACACB, AFP, ALPL, ADH1A, AMDHD1, PPARGC1A
Column: mmc1.docx-4-Gene_symbol
Caption: Multimedia component 1

Genes (60): SLC39A5, RDH5, CXCL12, CFHR4, RDH16, RCL1, SLC13A5, BHMT, SLC22A10, CFI, SLC10A1, CLRN3, CDC20, AURKA, CYP2C18, CPS1, PTTG1, COL4A1, PLG, BBOX1, SLC27A5, SLC46A3, CYP1A2, COL1A1, CD5L, RANBP3L, CYP2B6, CA5A, BCHE, CIDEB, CTH, TCIM, CFHR3, CXCL14, COLEC10, SLC38A4, SLC27A2, CYP2A6, RND3, CA2, AZGP1, CLEC4M, SLC22A1, CXCL2, CCNB2, CRHBP, CAT, SLC19A3, CHST4, CNDP1, CCNB1, CDK4, CLEC1B, CLEC4G, UGT2B10, C8B, CCL20, PZP, SLC17A2, ATF5
Column: mmc1.docx-4-Gene_symbol_1
Caption: Multimedia component 1

Genes (60): CCN1, PGLYRP2, CYP8B1, CYP39A1, CYP2J2, GHR, DCXR, CYP2E1, FOSB, CYP3A4, CYP4A22, FCN2, SF3B4, PDK4, GCGR, CYP2C8, PEA15, THRSP, EGR1, RRAGD, DBH, CYP3A43, GABARAPL1, FETUB, GADD45G, GADD45B, ESR1, FTCD, SERPINA4, PLAAT3, OAT, PHGDH, FXYD1, DNASE1L3, PNPLA7, S100A10, SDS, CYP2C9, DMGDH, CYP4F12, EPHX2, FCN3, DPYS, NNMT, DHRS1, FADS1, FNDC5, CYP4V2, NUSAP1, TKFC, CLTRN, OGDHL, RETREG1, SACK1D, FMO3, ECM1, ENO3, CYP4F2, UGT2B7, G6PC1
Column: mmc1.docx-4-Gene_symbol_2
Caption: Multimedia component 1

Genes (60): LCN2, IGFALS, GSTA2, TUBA1B, HGFAC, LIFR, IGF1, IGFBP1, SPINK1, SRXN1, HRG, RIDA, LECT2, SLC7A2, SQSTM1, HAO2, KIF20A, SRPX, SPP2, SOCS2, ST3GAL6, GNAO1, GPT2, VNN1, LYVE1, KLKB1, GLS2, HPGD, MARCO, GRHPR, HSD17B6, SULT2A1, HSPB1, HSP90AB1, TDO2, SLCO1B3, HPD, HPX, PON1, HAMP, KBTBD11, HSD11B1, HBB, MASP2, ADGRG7, IDO2, LAPTM4B, GLYAT, HSD17B13, HAO1, HSD17B2, LAMC1, LIPC, STAB2, GNMT, TOP2A, IGFBP3, HMGCL, SRD5A2, SLC46A3
Column: mmc1.docx-4-Gene_symbol_3
Caption: Multimedia component 1

Genes (5): SOCS2, AFP, CDK4, IGF1, CCNB1
Column: mmc1.docx-5-Gene_symbol
Caption: Multimedia component 1

Paper: PMC10311049
